Paper: PMC5659286 (part 2 of 2)
Gene lists read by software from the paper's tables and supplementary files (Rummagene). Names were converted to human gene symbols, whatever the organism studied; row order is not kept.

Column: NIHMS893713-supplement-Table_S3.xlsx-NBL-Table_S3_Mutations_identified_in_the_patient_tumor_or_O-PDX_tumor_for_neuroblastomas
Caption: O-PDX but not the patient tumor and vice versa (Extended Data Fig. 2 and **Supplementary Table 3**)
Genes (437): ASTL, NEUROD4, TRIM25, GLB1L, BBS1, ABCA9, TNFRSF21, EML2, CSF3R, IPCEF1, BTNL2, UNC45A, ZNF517, COL4A6, TTPA, GPR26, KHDC1L, SPATA31C1, QSOX2, DGLUCY, NF1, LRFN4, BCAR1, NRAP, SREBF1, SETX, HLA-E, ARHGEF7, TEPSIN, PCNX1, LPIN2, UBE3A, ABCB9, VPS39, IFNAR2, OR5M3, ZNF534, PBX1, EIF3K, TRIM4, GRK5, STUM, PDCD6IP, POU3F2, HRNR, LAIR1, SRGN, B3GALT5, WWC1, ZNF681, COL23A1, BTRC, TMPO, SMG7, LAMA4, PABIR2, MYO5B, ABCG4, ZKSCAN3, TADA3, ACVR1C, ZNF772, PAPPA2, NIBAN1, KCNJ1, BLTP1, CYB561, ZBTB26, CD46, INSYN2B, DOCK4, FOXC1, DHX8, MS4A14, COL27A1, LINGO4, SEMA5B, ZNRF3, POM121, MGAT5B, MBD4, CDC34, ANK2, CPOX, SASH1, MAP3K15, CAPN12, TLL1, MUC17, LGSN, MOCOS, CLSTN3, MAP3K20, CACNA1C, DRP2, KLHL5, ARHGAP30, FEN1, ATP6V1A, NNT, DUSP8, CLEC1A, SPOCK2, MYBPC3, GGTA1, GPRC5A, ZNF284, PEX2, PABPC1, SECISBP2L, YME1L1, LTN1, COL4A3, AP3B2, MUC12, VSNL1, DNER, IL17RB, WNT7B, NCOA3, BIRC6, SETDB2, AUTS2, PDX1, MTMR6, VGLL2, PAMR1, COL1A2, SLC27A4, F2RL2, CMTM6, TTC7B, SULT1C3, PLEKHH2, ZNF705A, PITPNM1, ALPK1, RMP64, ANKRD52, CSMD2, FRMD4A, CDH19, FFAR4, TUT7, CTSE, BMX, URB1, CLEC10A, NAPEPLD, POMGNT2, ZNF738, CFAP65, WWTR1, SEC22A, EGLN1, BET1, SHISA6, DCAF7, MYH9, IL12RB2, USP36, ZNF704, FOXD4L5, ACADM, ARHGAP36, NPTXR, NUCKS1, ARPC5L, ANGPTL4, PCOLCE2, SMC3, C4orf17, GSG1L, MROH8, TENT5C, N4BP2, CFAP184, NLK, LHX6, UGT2B11, KYAT1, SELE, FOXL2, CDH23, SCFD2, SLC60A2, IGFALS, NKX2-6, CDON, CFAP47, OR4N5, CSMD3, BHLHE22, OTOP1, USP43, ARHGEF10, ST6GAL2, KCTD7, DGKB, ABRACL, SHOX, ZNF541, LOC728743, NEK6, FAM81A, NRAS, CT55, ABCB1, BRWD3, MAP3K9, CHD8, RGMA, ZAN, SRCAP, SPTBN2, ECT2L, FKBP1A, ENPP1, FGFR1, BEAN1, GDE1, TYW2, EGFL7, LMOD1, CSRNP3, RNF213, LTA4H, CYP11B2, GPAT2, GOSR1, CD47, RABL3, H2BC3, RRP12, SLC2A6, USP46, DACH1, GET1, LHPP, CXCR5, FBXO38, SLC38A4, ITPR3, PIWIL3, CDC42EP4, FLNC, PDGFRA, KCNA5, RIPPLY1, HADH, WDR26, CYP26B1, EFHC1, FPGS, MYOF, BRAT1, BGN, H3C10, USF3, NFAT5, SLITRK4, CEP126, ADAM19, SELENBP1, ASPA, RAB3B, SLC18A2, SSRP1, AP2A1, PDE6B, KIF21B, C11orf24, ZFTA, HYCC1, HEXIM1, EEF1D, TLK1, TDRD9, ZNF770, LMTK1, PLCB4, GDPD4, ATRNL1, ZSCAN1, EVI5L, TRDMT1, WIF1, GK5, SORD, MATCAP1, EDRF1, GAA, NEUROG1, ATP8B3, NUBPL, MBD5, ANK1, MROH1, SP1, ZNF367, UCN3, ZNF609, PTPRA, EPHA3, GIPC3, CYP4A22, PTPRE, DMRT2, SEC31B, IL12RB1, RAB5C, NR5A1, SMAD1, NAALADL1, MR1, PCSK1, RPS27L, TMEM86A, OR6S1, SPRY4, IRF8, WDR19, DCAF8L1, SRGAP3, WSCD1, KDM7A, CELF4, FOXO3B, MMP12, DOHH, GGCX, ATG9A, TYW1, ANKRD29, PRKX, HHIP, ENAM, IFI44L, ABCD4, RBMX, FBXW2, DOCK6, PUM1, ABCA13, CNNM1, ELOVL5, SLAMF7, IL11RA, NBPF14, COL5A3, TTN, LMF2, NRP1, KRTAP8-1, CA8, ZNF792, CEP112, KRT10, BLOC1S6, BPNT1, NOTCH2, GALNT16, WARS2, CEP19, SRL, HFE, DLG5, LEPR, OR11H1, VPS13B, ZNF697, CAMK2B, USP27X, NLRC5, OPTC, TMEM170B, PDE4C, MUC16, DBF4B, PTPN5, DBT, OPLAH, PCLO, SLU7, KCNJ2, MYH2, GLI3, ALK, ENTPD8, PAXIP1, BPIFB4, TERT, PSMD5, PRKAG3, CCR2, BMI1, ANKRD30B, MYBPC1, SH3TC2, ZFYVE26, RAB3GAP1, GALNT4, SPATA31E1, ZIC5, EPPK1, DLC1, RYR3, NEK2, TSEN34, THSD7A, ARFGEF3, SLC14A2, CNOT6L, KCNQ4, KATNIP, OR2M2, RXFP2, TMTC3, ILDR1, TMEM278, PSMD12, BRD1, SPATC1, FDPS, TEX11, COBLL1, SLC16A10, CAB39L, ZIC3, PCMTD1, TTC8, FAM110D, OR51Q1, ZNF831, CETN2, PRMT6, NES

Column: NIHMS893713-supplement-Table_S3.xlsx-RARE-Table_S3_Mutations_identified_in_the_patient_tumor_or_O-PDX_tumor_for_rare_tumors_in_our_cohort
Caption: O-PDX but not the patient tumor and vice versa (Extended Data Fig. 2 and **Supplementary Table 3**)
Genes (648): PABPC3, KIF6, TRAPPC3, PARD3, U2AF1L4, SYTL5, TDO2, EP400, CREB5, CCDC60, PCCB, RSPO4, DLGAP4, PLCD3, GSC, SYCP2, SLFN12L, TRPV5, DOK6, NINL, ADAMTS5, AK2, CHRNA6, CSMD2, TRAPPC6B, ZFP28, DYNC1I1, SIGLEC15, MYCBPAP, ARX, MNX1, PTOV1, NFKBIA, KCNMA1, PPP2R5A, MAP3K1, ZMAT1, TBX10, MOSPD2, SLFN14, CREBBP, RHOA, ARSB, AAR2, GPM6A, ZNF837, BRICD5, SH3BGRL2, MUC17, GABRG1, CAPN15, ATN1, KCNIP1, FCRL2, PPP2CA, SEMA5A, PHKB, SALL1, SGK1, SLC30A8, TMEM18, SLC35D4, MAMLD1, ZBTB40, GOT1, NFATC1, MICAL1, IL2RB, UNC45B, NDST1, RBL2, EHBP1L1, MYO3A, INSL6, SYT8, UNKL, SYMPK, TRIP12, LITAF, TAB3, RBFA, SACK1H, HSDL2, NPNT, MRPL57, DNAH8, NPAP1, CYP4F11, FGR, COG6, MAT2A, CYFIP2, DNAH2, IL17RD, ITGAD, EXD1, CYTH2, CAPN6, GIMAP6, ZNF501, NCKAP5L, XYLT1, WNT2, ABCA13, DSCAML1, GABRB3, GGT7, CHST11, NARF, ENGASE, NRG1, PDE6B, UBE2D3, U2SURP, FKBP14, FAM181A, ADGRG6, HSPA4, LAMA1, PCDHA12, LAMB3, BEND5, REX1BD, ZCCHC12, ZFC3H1, IPO11, PALM2AKAP2, PCDH15, EDNRB, ARHGAP20, MTHFD1L, CEP162, NBPF1, PTPRN2, ANKS6, GUSB, TAF1L, CIPC, HS3ST5, HDAC3, KIAA0825, SESN2, SORBS3, HRNR, CDKL2, SVIL, OR52R1, ZNF626, DHTKD1, ZNF519, ZNF646, DORIP1, GGCX, ENPP5, SEC14L5, SERPINC1, TNRC18, GRID1, PKHD1, SLC28A3, JPH2, SCRN1, JMJD7, EPCIP, SHROOM3, PDHA1, PNISR, SHB, SATB1, HYDIN, TCHH, COL12A1, MAD1L1, OSBPL2, DGKB, SUPT3H, PAXBP1, ABCA10, SYT10, RTN4IP1, REXO1, IL6R, ASB15, MAN1C1, DNAH7, MGAT3, TPTE, COL4A1, ACTR2, VPREB3, TET1, SCN7A, RREB1, ZNF268, PARP8, CDC37, LRFN4, ZNF33B, SERBP1, CDR2L, CADM1, ICMT, TENT5D, IPCEF1, SMG1, AQP3, DND1, ARSD, ADRA1B, ZNF117, RNF20, AMBRA1, PNLIPRP1, SH3TC2, CXCL6, CFI, MXRA5, GRM2, ACBD3, IFT57, SLC2A3, ZNF716, HSPA13, CPLX2, ME2, SESTD1, GPR26, UGT1A1, PDIA4, GUCY2F, SERPINB5, MUC5B, CERS6, CTNND2, SBNO2, APOL6, MAGEA8, CRX, CNTNAP5, MACO1, WWP1, NR2E1, YY1, SIPA1, USP34, CCT6B, ADGRF3, SLC9B1, NEDD4, UPK3B, MINK1, SMARCB1, EFCC1, RANBP17, GINS4, MKI67, PTPRQ, LRRC57, KDM4C, ADAMTS3, MAP4K1, ELP2, MNT, MKRN2, GRIP2, OR4C15, WDR97, MFSD12, EED, TRIM50, ZFHX3, BDNF, HDGFL1, OR5T2, ANK3, DUSP14, ZBTB10, GLYATL3, MEX3A, FN1, FCRL5, NRK, SRA1, SLFNL1, ACAP3, LRP10, PLEKHG7, MED12L, TTN, PHEX, TMEM181, ZNF337, TLK1, TRIM11, FGF19, ARMCX2, CBX6, DIAPH2, NPAS2, CACUL1, ELAVL2, CYP2D6, IRX1, NR1I2, SRCIN1, OBSCN, CHMP2B, TACR3, KLF6, CELF3, MTFR1L, SH3BGRL, CNKSR2, OR6C74, UBR3, CD209, SLC5A6, OCSTAMP, RELCH, ZNF430, ST8SIA1, KCNA10, OSBPL8, SIGLEC11, RMDN2, BCAP31, NCKAP5, CD276, SLC5A12, BEND2, FOXD4L5, ARHGEF9, ZNF302, PLEKHF1, EP300, ZNF609, ATP10B, LRRN1, GLB1L, ASCL4, MYH3, PSMB6, SYT2, CPM, GJA5, SPIDR, NRROS, MTX3, TUBA3C, RTL4, ASXL2, DNAH17, TRIM72, BCL6, DPEP3, SMAD4, PPRC1, ADAM2, SCAPER, RIMS4, MYO5C, GDNF, CAPN14, BCAM, PIK3R3, SSBP4, RERG, OTX2, SPATA31D1, NAA15, FOXJ3, PCYT2, CNTN4, NALCN, ITGAE, ITGBL1, DLGAP1, BCAR1, CCSER1, N4BP1, SYNPO2L, GRIN2A, ABCA5, ETV5, FKBP11, ZNF169, C2CD3, STAC, PWWP2B, SEC31B, MTA2, IGFBP2, GRM5, SUGCT, ABCB11, CBLN4, CSPP1, PRMT8, TRPS1, KLHL3, KIF7, ABHD2, AWAT2, MYO16, IL33R, IMPACT, DCHS1, AMOT, SH2D1B, MAPKAPK3, ARSK, SPEF2, ALK, PTGER3, SNX33, GORASP1, NIPBL, PLEC, ZFAND3, VWA5A, CHMP5, PPDPFL, ZAP70, SPIRE1, LGR4, CDH5, RASGEF1A, SOX1, NR2F2, RASAL3, H1-1, PTCH1, SCG2, SLC34A1, NYAP1, IFNLR1, BMP8A, CNPY2, MRPL48, RANBP6, MAP3K11, RABGEF1, PAN2, BTN2A2, RUBCNL, ARAP2, DAGLB, CTH, TRAF6, PCMTD1, TAPT1, VASH1, ZNF674, OR2M7, OR10G3, FAM47B, ITPRIPL1, PLCL1, CILP, KMT5B, GARIN4, HOXA5, UQCRB, MAP3K5, CLEC2D, YARS1, GALP, UNC80, DCAF12L2, ACTL9, BAZ2B, ROGDI, LANCL1, MECP2, DGKZ, PRRG3, GRIN2B, GABRR1, CCDC185, UGT2B15, DOP1B, PSAP, WDR47, TMPRSS6, GCNT4, CYRIA, KCTD18, NOX4, TRIML2, CWC22, FAT4, ARHGAP4, PROX1, ZXDB, VCL, TMEM196, NRXN3, ZNF229, MTMR12, UNC13D, KIAA1217, RHAG, DSC2, ATG101, TM6SF2, GPRASP3, SLC51B, CSMD1, NFATC3, GEMIN8, ALDOC, NTRK1, TP53, NHSL2, ZNF831, ADAM28, SORCS3, PAWR, PLCG2, RBM4, BBS12, ELOVL1, CEP85L, ELFN2, KLF5, PHYHD1, MTMR9, GTF2H5, CDK5R1, MDN1, VGLL1, KLHL7, WDR1, SAMD5, NTRK2, LPIN2, MRI1, SLCO1A2, HHAT, MYO1B, RPTN, RWDD4, PTPRD, HKDC1, PRDM16, ETFBKMT, RPAP2, UBQLN4, PELP1, ROBO2, NSMCE1, MYH6, IGLON5, COL4A4, SPINT1, ARFGEF3, MEX3B, RP1, ZNF292, SCRIB, ARHGAP42, PKD1L2, ZNF385B, XKR5, CDHR1, PCNX1, CT55, EBNA1BP2, FSIP2, PLP1, LHFPL2, CR1L, FAM124A, YTHDC2, ACSS3, PHKA1, GCSAM, ADGRF5, KCNQ2, CLEC16A, CCDC66, DGKK, TAF5, MFSD11, ZNF146, MDFIC, PDCD2L, ATP8A1, DNAJC12, TYMS, MYH14, LRCH2, LRRC49, ZNF275, EXOC4, PDK4, TRIM71, PLA2G12A, PFKFB4, KRT26, SCAP, HEPH, PCNT, ARID1B, MAGEC3, MGRN1, KSR1, KDM7A, RNF121, UBE2J1, PABPC1, ZBTB34, KIF26B, SERPINB8, CDKN2AIP, WASF1, SCAF4, CXCL14, FAM219A, HECA, LRRC8B, FABP7, MDGA2, PLN, DSC3, CD99L2, PRX, CERK, HOOK1, ZFPM2, CRB2, RAB3IP, ARHGAP15, IL1RAP, PMEPA1, CBX5, L3MBTL3, GUCA1C, MID1, ANAPC4, BPIFB1, ZNF485, TMEM161B, SLC9A5, RIMS2, LRBA, KRT37, RYR2

Column: NIHMS893713-supplement-Table_S5.xlsx-FPKM_xeno_diff-Table_S5_Log2_RNA-seq_FPKM_values_for_the_genes_that_are_differentially_expressed_across_tumor_types
Caption: each pair and grouped the data by tumor type (Extended Data Fig. 3a and **Supplementary Table 5**)
Genes (788): SCN2A, TNNT1, LINGO2, BAG2, APOL6, EBF3, IGFBP3, CHGA, TPM2, SNAP25, DNAJC18, SYDE1, PLEKHA6, ITGB3, ITGA4, MYO1D, ITGA10, TRIM38, PDGFC, MDFIC, CCN2, STMN4, NDNF, TGFBI, ZIC1, SFRP1, STAT6, PDGFRB, NBEA, SYT11, SOX11, SLAIN1, HEG1, SGIP1, RARG, FGFR4, KIF1A, MT1E, DPYSL5, CACNA1B, LRIG1, ADCY1, GAS1, MAGEA3, DPT, PYGL, REEP2, IGF2, SKAP2, EMP1, ANXA2, SGMS2, GXYLT2, TNNI2, FNTA, RGCC, RAP1GAP2, LMO7, CYBRD1, SLC8A1, PPIC, DES, MAP1B, ZNF804A, KANK2, SINHCAF, SPATS2L, RIMS2, SERPINH1, ARPC1B, SGCA, DIPK1B, CDH11, TNC, RARRES2, NOTCH2, CTSZ, NID2, VASN, ISLR, IGF2BP2, KIRREL1, PDLIM3, CDH15, EMP3, SLC2A10, MGP, CACNG4, IGFBPL1, COL5A2, STAC, RFLNA, LRRN3, IFIT1, CECR2, TEAD2, ABHD4, MSN, RNFT2, PODXL2, FOXO1, SULF1, INA, SCN9A, H4C13, NUDT10, HS3ST3A1, ZSCAN16, SYTL2, GAL, PDZD4, ISL1, GDAP1, AKAP12, NDRG4, SHISA2, IL13RA1, BICC1, DNAJC12, LAMA4, SPTBN2, ADGRB3, INHBA, PNMA2, MYL9, SELENOP, RBM24, RND2, RAPSN, JPH4, UNC5C, SULF2, TGFB1, BMERB1, THSD7A, TWIST1, PNMA8A, PLPPR3, B4GALT1, PAK3, NEB, COPZ2, CNN2, ADD2, SATB2, COL18A1, INSM2, LHFPL6, DOC2B, PDGFA, UNC5B, PLXDC2, RAB31, COL5A1, SHOX2, SLC66A3, LRIG3, TNS3, GPRIN1, MTCL3, SPARC, MFSD6, BCHE, RBP1, CCND1, MAOA, SIX1, FHOD3, EEF1A2, UNC80, MDFI, ME3, AJUBA, H2BC3, SCRN1, RRBP1, TSPAN12, SFT2D2, ZNF518B, CDC42EP1, PROX1, IGFBP5, CELF3, SYP, MT2A, P2RX3, ALDH1A3, HEYL, SIX4, PCSK1N, MET, FOSL2, FAM163A, CHRNA7, SNAI2, TIMP1, MEIS3, H4C4, PITPNC1, CAV1, KREMEN1, ITPR2, LMNA, DAAM2, MAP6, ZDBF2, VRK2, SCN3A, OLFML2B, NID1, KDELR3, NPY, PEG3, RUNX2, MYH9, GPR27, FSD1, ABCA3, VANGL2, TRIM13, DLK1, SDC2, LFNG, TCEAL7, CAVIN1, UCHL1, MYOG, PURG, ALG14, MARCHF11, SPSB4, ZNF620, NRCAM, SORBS2, NGFR, TRIM55, HLA-C, NUP210, PRXL2A, DPYSL4, RYR1, METRNL, MAPK8IP1, ITGA11, RAB6B, RCN3, COL6A1, ENPP1, CAPN6, SFRP4, GRK5, BHLHE40, SLC38A1, PPP1R9A, PWWP3B, TMEM47, IFITM2, CREB3L1, ST8SIA3, ADAMTS4, H2BC15, APLP1, EML5, ARHGEF6, SCG3, ROR2, FUCA1, P3H1, FBXO17, ZCCHC24, S100A4, CSRNP3, WLS, CSF1, ELFN1, MMP24, SLC1A2, IST1, TGIF1, JAM3, PTGES, LRP10, KLHL13, C3orf70, MAB21L1, MMP14, KIF5C, OSTF1, TNFRSF12A, MYH3, FZD1, GNG3, SEL1L3, FAT1, HSPG2, BMP4, CXADR, ALK, SLC10A4, FNDC1, LONRF2, TSPAN7, CHSY3, TTYH2, THBS1, CAMK4, CA11, ACAN, LTBR, IL1R1, PTGIS, BAMBI, EMILIN3, TMEM151B, CEBPB, COL12A1, FLNC, ETS1, S100A10, CHRNA3, ASS1, LRP1, MMP13, PRSS12, SLIT3, THBS2, PLOD2, STC1, PLA2G4A, FRRS1L, LAMB2, EPHB4, PLEKHF2, MYL11, PTX3, PLIN3, OMD, MARK1, MSRB3, ACTL6B, CLGN, AHR, TMEM119, DAP, TEAD3, SEPTIN3, FABP6, S100A6, COL11A2, KAZALD1, ATRNL1, CCDC112, NES, EPDR1, EDIL3, CD99, NKAIN4, HS6ST2, STOX2, NRXN1, ZMAT4, H3C6, PKIA, SOX8, CHRNA1, VSTM2A, CEMIP2, FNDC5, SNAP91, ICA1, SCG2, FRMPD1, DBH, TAGLN2, ELAVL4, PARM1, NELL2, DCLK1, CCN1, CTNNA2, NDN, LGALS1, HES6, ATL1, CCDC80, LTBP1, PPM1E, RNF157, LOXL2, MSC, DNAJC6, ADAMTS2, MORN4, CHRNG, H3C12, COG8, CCN4, COL3A1, CRACD, MYC, P4HA2, UST, SP7, FRMD6, IBSP, MEST, TRIP6, AASS, ELAVL3, MAB21L2, CYFIP2, GNG4, ANXA1, JPH1, LUM, MYL1, GLI3, GSN, TUBB2B, SCAMP5, KCNT2, RHOC, ABAT, APCDD1, MYL4, GHR, PIEZO1, WWTR1, HYCC1, SDC4, MRC2, BLVRB, GADD45B, ENO2, NEK6, HES1, RTN1, HLA-A, CPXM1, KIF21A, SOX9, COL14A1, VAT1L, CTHRC1, NSG1, SYT4, CERCAM, TMOD2, IFI6, GPC2, PANX3, PRKAR2B, PHYHIPL, CPLX2, HMCN1, MEF2C, GJA1, ANGPT1, MYO18B, GNG11, ZNF483, NSG2, AQP1, CLIP4, RUNDC3A, LRRTM2, KANK4, BAG3, PRPH, MAGEA6, HAPLN1, CXXC4, SEPTIN6, AHNAK, BEX1, NNMT, ANK2, TSPO, SRPX, GATA2, CRMP1, QPRT, TTN, SCX, SYT14, CAVIN4, KLHL23, SCG5, TUBB6, CNTFR, GDPD1, STAC3, CYGB, ARMCX2, FZD3, TAP2, NFIX, GALNT10, CAP2, NOTCH3, SHD, YPEL1, PTPRN2, CD109, PCOLCE, RHOU, RGS16, THBS4, RIC3, RGS4, EPHA2, IFI16, SYNGR1, CPE, RIMBP2, ENO3, ALPL, COL11A1, TSPYL5, WIPI1, FLRT2, CPQ, PRSS35, MYOF, TPST2, LIMS1, CBR3, BMPR1B, LRRC15, SBK1, ALPK3, SEZ6L2, POPDC3, ELAPOR2, NOL4, EVA1B, CIB1, GPM6B, RIMS3, FZD6, PTH1R, CHGB, MAPT, FN1, TRAM2, PITX3, TRPS1, SCARF2, GRIA2, MYCN, MMD, CBX2, RAB3C, NQO2, PKNOX2, NCOA7, PXDN, ISG15, GPX8, FNDC3B, MXRA5, SYT1, GATA3, PTN, ENPP2, FZD8, HLA-E, JSRP1, SCN3B, GCH1, GPC4, PGAP4, PAX7, EYA2, ID3, TCEA3, TMEM35A, LOX, MXRA8, DOCK9, H2BC9, DDC, MSTN, MAMDC2, GDAP1L1, ZNF33B, ATP8A1, KCNQ2, BEX4, BOC, KCNH1, TMBIM1, DCX, KCNN3, BRSK1, TSHZ3, FBN2, MYO1E, OGDHL, CLEC11A, SHC2, TLX2, H2BC14, FAM114A1, COL8A2, PRRX1, HTRA1, COL6A3, IL17RD, IGFBP2, RAMP1, ITM2A, ARNT2, COL2A1, EPB41L2, CTSA, NABP1, PARP14, B4GALNT4, CTSK, NPDC1, PAPSS2, STC2, PHLDB2, CNKSR3, CHRND, EHD2, ITGA5, COCH, PLS3, PHOX2A, H2AC8, FJX1, MANEAL, BCL2L12, AGPAT2, EVC, RAB32, PLEC, LIN28B, MACROH2A2, POSTN, HLA-B, BEX2, FLII, S100A13, SEMA6D, SYNPO2, LRATD2, OSMR, SULT4A1, PMP22, COL1A2, TBX15, RAB39A, SPP1, ZFP36L1, ATCAY, PHOX2B, TBX18, ELAVL2, ERRFI1, A2M, DNAJC3, ERBB3, TMEM169, GLCCI1, CAVIN3, GRIK2, TAGLN3, CCDC8, MAFB, H3C3, COL1A1, SPRY2, ELF4, NEFM, ASAP3, EPHA3, DIPK2A, CXCR4, TGFBR2, SGCD, H2BC26, PLOD1, IFITM3, RIMS4, ACTC1, RTN2, ANXA5, SLC6A15, HMOX1, GABRB3, DDR2, ZNF516, STMN3, MTMR7, ADCYAP1R1, MEGF10, RASSF4, BGN, STMN2, PTPN14, SEMA6A, DUSP26, MAP2, GAP43, TMEM178B, S100A11, TRIM72, LAMA2, DCN, SEPTIN10, AKAP6, NRN1, TH, CA2, PROM1, MYEF2, SEMA6B, CLSTN2, DAB2, NRSN1, TTC9B, KIF5A, WSCD1, PLCB4, YAP1, SPRY1, SRPX2, SRL, IGFBP7, BCL2, CNRIP1, MYO10, FGFR2, HMX1, MYOD1, GPC3, ITGB5, PTPN13, ELL2, NUPR1, COL6A2, FLNA, PRKG1, TP53, TMOD1, TCF7L2, LRRC1, TNFRSF1A, CSPG4, GPNMB, CELF2, PITX2, NUDT11, VGLL3, TENT5A, CD200, CCND2, NBPF10, ATP1A3, PON2, MAF, VIM, NOTCH1, NNAT, BNC2, NIBAN1, CNTN1, PXDC1, FZD2, ANGPTL4, STK26, PALM, COL16A1, CFH, DLX5, ADGRL3, APBA2, CADM4, ADAM22, RGS5, L1CAM, VASH2, HAND2, EPS8, IFI44

Column: NIHMS893713-supplement-Table_S5.xlsx-Increased_in_RMS-Table_S5_Log2_RNA-seq_FPKM_values_for_the_genes_that_are_upregulated_in_RMS_relative_to_OS_and_NB
Caption: each pair and grouped the data by tumor type (Extended Data Fig. 3a and **Supplementary Table 5**)
Genes (93): RASSF4, STC2, LRATD2, VGLL3, FLNC, NKAIN4, THBS4, DOCK9, KCNN3, NEB, SPATS2L, ACTC1, CHRNG, CAP2, MEST, BCHE, BOC, ERBB3, H4C13, PDLIM3, TNNI2, RYR1, EYA2, CHRND, SGCA, TRIM72, MYL4, MSC, STC1, SEMA6B, SPRY1, ALDH1A3, ZIC1, RBM24, NOTCH1, CECR2, CCDC8, TNNT1, CCND2, MYL11, WSCD1, FRMPD1, TTN, SPRY2, SIX4, MYH3, DES, FNDC5, PARM1, PWWP3B, SHISA2, FGFR4, PAX7, RARRES2, STAC3, TTYH2, IL17RD, NES, JSRP1, MSTN, SOX8, GPC3, LRIG1, IGF2, KANK4, PROM1, NGFR, EMILIN3, SIX1, PITX3, ALPK3, MYL1, MEGF10, FZD2, SCX, LAMA2, HEYL, MYOG, ENO3, FOXO1, GAS1, RAPSN, MYOD1, CELF2, SEL1L3, PKNOX2, TRIM55, CHRNA1, ELFN1, CAPN6, SRL, EBF3, MYO18B

Column: NIHMS893713-supplement-Table_S5.xlsx-Increased_in_RMS-Unnamed_7
Caption: each pair and grouped the data by tumor type (Extended Data Fig. 3a and **Supplementary Table 5**)
Genes (35): IGF2, JSRP1, DES, STC2, MSC, CCND2, RYR1, PITX3, CECR2, TTYH2, FLNC, KCNN3, FRMPD1, CHRNG, ERBB3, EMILIN3, WSCD1, FGFR4, MYOG, RBM24, NOTCH1, NGFR, TNNT1, SOX8, PAX7, MYOD1, TRIM72, SEMA6B, ELFN1, PKNOX2, FZD2, TNNI2, NKAIN4, RARRES2, LRATD2

Column: NIHMS893713-supplement-Table_S5.xlsx-Increased_in_OS-Table_S5_Log2_RNA-seq_FPKM_values_for_the_genes_that_are_upregulated_in_OS_relative_to_RMS_and_NB
Caption: each pair and grouped the data by tumor type (Extended Data Fig. 3a and **Supplementary Table 5**)
Genes (191): PRRX1, RARG, COL11A2, HLA-B, HLA-C, OLFML2B, TRIM38, FRMD6, ELL2, MAFB, PAPSS2, PMP22, APOL6, ANGPT1, CBR3, KIRREL1, MXRA8, PTPN13, LAMA4, MYOF, TAGLN2, PCOLCE, METRNL, IFI6, FGFR2, LMO7, FLII, TNC, RUNX2, TGFBI, KDELR3, THBS1, CAVIN3, SKAP2, PXDC1, MYO1D, ITGB5, TAP2, MMP14, HTRA1, AHNAK, SHOX2, FOSL2, COL1A1, COL6A3, TIMP1, OMD, P3H1, DPT, TPST2, TENT5A, IBSP, LOX, CCN4, FZD6, COL11A1, ITGB3, CHSY3, COL6A2, HAPLN1, BGN, RRBP1, BAMBI, COL1A2, EPDR1, NDNF, DAP, DAB2, CSPG4, MGP, ANGPTL4, CLEC11A, ELF4, OSMR, CEBPB, ITGA4, LTBR, THBS2, ETS1, COL8A2, ITGA11, SPP1, EPS8, SPARC, NNMT, SGMS2, GJA1, SFRP4, DAAM2, EDIL3, S100A6, MXRA5, VASN, ARPC1B, COL5A1, CDH11, DLX5, ACAN, FNDC1, MT1E, SDC4, COPZ2, LRP1, CD109, SP7, RCN3, A2M, CIB1, NUPR1, IFI16, PRSS35, HLA-E, ADAMTS2, MSN, CDC42EP1, EVA1B, COL5A2, SATB2, LRRC1, CTSK, SELENOP, ABHD4, BMP4, RAB31, PDGFRB, AHR, IL1R1, NID2, MMP13, RHOC, CSF1, GADD45B, GPC4, MYL9, NIBAN1, ANXA2, GNG11, GPNMB, COL6A1, LRP10, APCDD1, FN1, ISG15, COL12A1, PIEZO1, STAT6, EMP1, MYH9, HLA-A, MAGEA3, HMCN1, PARP14, PYGL, LUM, TGFB1, ROR2, HMOX1, CAV1, TMEM119, PTH1R, PPIC, INHBA, MT2A, MAGEA6, TNFRSF1A, SRPX2, CTHRC1, BHLHE40, PTGES, BICC1, CREB3L1, ITGA10, ALPL, MRC2, TNFRSF12A, GSN, PLA2G4A, WLS, OSTF1, CCDC80, S100A10, LRRC15, S100A4, CA2, SRPX, WIPI1, PANX3, TRAM2, ANXA1, SCARF2, MAMDC2

Column: NIHMS893713-supplement-Table_S5.xlsx-Increased_in_OS-Unnamed_7
Caption: each pair and grouped the data by tumor type (Extended Data Fig. 3a and **Supplementary Table 5**)
Genes (56): GADD45B, CDC42EP1, LTBR, RHOC, MXRA8, PXDC1, SDC4, ROR2, COPZ2, BMP4, LRRC15, MT2A, DLX5, TNFRSF1A, CCN4, S100A10, RARG, SHOX2, PANX3, ISG15, ANGPTL4, EVA1B, COL1A1, ALPL, STAT6, FNDC1, ADAMTS2, ACAN, TAGLN2, CSF1, PRRX1, MT1E, KIRREL1, ITGB5, CREB3L1, HLA-A, PIEZO1, TNFRSF12A, PTGES, PDGFRB, SP7, HLA-C, BAMBI, HLA-E, MMP14, TGFB1, KDELR3, COL11A2, TAP2, PTH1R, MXRA5, HLA-B, METRNL, PCOLCE, CLEC11A, MAFB

Column: NIHMS893713-supplement-Table_S5.xlsx-Increased_in_NB-Table_S5_Log2_RNA-seq_FPKM_values_for_the_genes_that_are_upregulated_in_NB_relative_to_RMS_and_OS
Caption: each pair and grouped the data by tumor type (Extended Data Fig. 3a and **Supplementary Table 5**)
Genes (208): APLP1, ICA1, P2RX3, REEP2, TTC9B, PNMA2, PRSS12, GDAP1L1, THSD7A, ELAVL4, ALK, MAB21L2, PHOX2A, TMOD2, NRCAM, STMN2, DOC2B, SGIP1, LONRF2, ZNF804A, BEX1, PGAP4, TMEM178B, PRKAR2B, ABCA3, FAM163A, SLAIN1, SNAP91, ADCY1, ELAVL3, KLHL13, MFSD6, BCL2, LIN28B, RTN1, KIF1A, EML5, PLEKHA6, TMEM169, GAL, PHYHIPL, LRRTM2, SBK1, MMD, ZMAT4, ZNF33B, CHGB, UNC80, JPH4, MARCHF11, GAP43, GATA3, SNAP25, ANK2, ELAPOR2, RNFT2, PRPH, ATP1A3, SYT4, SYP, RGS4, TUBB2B, TMEM35A, CNTFR, KIF21A, GDPD1, MAOA, ATL1, CD200, MORN4, NSG2, TLX2, NDRG4, CHGA, FRRS1L, MYEF2, DCX, L1CAM, KCNH1, RIMS3, CNTN1, CPLX2, ARNT2, PTPRN2, NSG1, NCOA7, INSM2, MTCL3, SCN3B, ATCAY, SYNGR1, SYT11, MAP2, GNG4, SLC10A4, CXADR, RAB3C, NOL4, HAND2, AKAP6, TCEAL7, SCN2A, CYGB, RND2, KCNQ2, RNF157, MEIS3, LRRN3, ST8SIA3, TSPAN7, GATA2, CLGN, MAPT, TMEM151B, TAGLN3, DNAJC6, TMOD1, GPR27, BEX4, NPY, RIC3, RAB39A, BEX2, SCN9A, GNG3, KIF5A, NRSN1, RIMBP2, IGFBPL1, MAP6, DUSP26, SCG2, LINGO2, SULT4A1, SYT1, DDC, CHRNA3, SEZ6L2, VSTM2A, RAMP1, ADCYAP1R1, GABRB3, DPYSL5, KIF5C, RAB6B, PDZD4, FABP6, ELAVL2, SCG3, SLC6A15, ADAM22, PCSK1N, NRXN1, MYCN, ATRNL1, NELL2, GRIA2, ADGRB3, PHOX2B, MANEAL, HMX1, ADD2, CTNNA2, SEPTIN3, GPRIN1, RIMS2, SCN3A, VAT1L, GDAP1, ATP8A1, CHRNA7, MMP24, SLC1A2, SORBS2, CACNG4, OGDHL, CELF3, CAMK4, PITPNC1, STAC, ME3, DCLK1, CCND1, CSRNP3, ACTL6B, PLPPR3, ISL1, DPYSL4, NEFM, GCH1, INA, GLCCI1, RUNDC3A, MAB21L1, SCG5, SYT14, GRIK2, DBH, SCAMP5, RGS5, EEF1A2, STMN4, UCHL1, RIMS4, NPDC1, TH, CACNA1B, PPM1E

Column: NIHMS893713-supplement-Table_S5.xlsx-Increased_in_NB-Unnamed_7
Caption: each pair and grouped the data by tumor type (Extended Data Fig. 3a and **Supplementary Table 5**)
Genes (85): INA, L1CAM, P2RX3, ELAVL3, HAND2, ABCA3, NSG1, CACNA1B, PCSK1N, GNG4, GATA2, NPY, PRPH, ADD2, MYCN, ADCYAP1R1, MAP6, DPYSL5, PHOX2A, PLPPR3, GDAP1L1, HMX1, DOC2B, APLP1, SEZ6L2, DUSP26, VAT1L, DBH, PLEKHA6, STMN4, PDZD4, KIF5A, CPLX2, ADCY1, SLC10A4, DPYSL4, NEFM, NDRG4, RAB39A, GPRIN1, TLX2, IGFBPL1, CNTFR, TMOD1, SULT4A1, TUBB2B, RIMS3, SEPTIN3, ATP1A3, PHOX2B, PITPNC1, TMEM151B, CCND1, ATCAY, PTPRN2, ACTL6B, TH, CHGA, MMP24, RIMBP2, RNF157, SCAMP5, RND2, ARNT2, NPDC1, ST8SIA3, SYNGR1, MAPT, RUNDC3A, KIF1A, INSM2, TTC9B, MEIS3, CELF3, GPR27, GAL, OGDHL, RIMS4, MANEAL, GATA3, CHGB, SBK1, KCNQ2, EEF1A2, JPH4

Column: NIHMS893713-supplement-Table_S5.xlsx-Repressed_in_RMS-Table_S5_Log2_RNA-seq_FPKM_values_for_the_genes_that_are_downregulated_in_RMS_relative_to_NB_and_OS
Caption: each pair and grouped the data by tumor type (Extended Data Fig. 3a and **Supplementary Table 5**)
Genes (18): TWIST1, CPE, UNC5C, CNRIP1, ITPR2, FHOD3, ENO2, SEMA6D, GRIK2, APLP1, PLCB4, UNC5B, SLC8A1, SLIT3, ENPP2, IFI44, MAB21L2, MAOA

Column: NIHMS893713-supplement-Table_S5.xlsx-Repressed_in_OS-Table_S5_Log2_RNA-seq_FPKM_values_for_the_genes_that_are_downregulated_in_OS_relative_to_NB_and_RMS
Caption: each pair and grouped the data by tumor type (Extended Data Fig. 3a and **Supplementary Table 5**)
Genes (137): SOX11, P2RX3, CAVIN4, PALM, PRXL2A, NUP210, CXCR4, NNAT, COCH, DCX, IL17RD, CBX2, YPEL1, AKAP12, NUDT10, VANGL2, PGAP4, PNMA8A, NRCAM, ZDBF2, TSHZ3, PAK3, FJX1, FSD1, CECR2, H2BC26, RIMS4, SEMA6A, BEX1, GPM6B, FRMPD1, SPSB4, RIMS3, CACNG4, FAM163A, UNC80, RBP1, SLC38A1, GABRB3, B4GALNT4, NEFM, DNAJC12, KCNT2, NBEA, PDLIM3, DNAJC18, RTN2, MAB21L1, ARMCX2, RAP1GAP2, ZNF516, CPXM1, KLHL23, HS6ST2, ADGRL3, IGFBP2, SLAIN1, SHC2, CLSTN2, ITM2A, DLK1, ABAT, H2BC9, BMPR1B, SCN3A, RGS4, KLHL13, ALK, ZNF620, PEG3, SULF2, H2BC14, H2AC8, SEPTIN6, STOX2, H3C3, ELAVL2, QPRT, CA11, BCHE, SHD, TRIM13, NKAIN4, FNDC5, SPTBN2, WSCD1, PODXL2, SFRP1, JPH4, SCN3B, NELL2, DOC2B, IGFBPL1, PLEKHA6, PKIA, TAGLN3, SYNPO2, PROX1, ISL1, PARM1, NUDT11, MACROH2A2, H2BC3, SCRN1, H3C12, TRIM55, ZNF518B, PXDN, CADM4, DIPK1B, CRMP1, TP53, MTMR7, EEF1A2, HES6, RHOU, APBA2, EMILIN3, SEPTIN3, POPDC3, MARK1, SINHCAF, H4C4, TCEAL7, PNMA2, DUSP26, KIF1A, CRACD, PPP1R9A, ADD2, ADCYAP1R1, H3C6, STMN3, BMERB1, MYCN, NPY, BEX2

Column: NIHMS893713-supplement-Table_S5.xlsx-Repressed_in_NB-Table_S5_Log2_RNA-seq_FPKM_values_for_the_genes_that_are_downregulated_in_NB_relative_to_RMS_and_OS
Caption: each pair and grouped the data by tumor type (Extended Data Fig. 3a and **Supplementary Table 5**)
Genes (214): EPHA2, GPX8, TUBB6, TRIP6, GADD45B, NOTCH1, GAS1, S100A13, ERRFI1, BCL2L12, CPQ, LUM, MXRA8, AJUBA, GSN, CD109, MSC, HLA-E, GNG11, DIPK2A, ASS1, SULF1, IFITM2, PHLDB2, IGF2BP2, CD99, METRNL, TMBIM1, TMEM47, TRPS1, KIRREL1, NUPR1, SKAP2, SERPINH1, SRPX2, ZIC1, CREB3L1, BNC2, GHR, LAMB2, MAF, COL5A2, PPIC, MDFIC, FNTA, PLS3, LRIG3, POSTN, COL16A1, PXDC1, MYO1E, ANGPTL4, TBX15, AASS, WWTR1, FAT1, SLC2A10, ITGB5, EHD2, VGLL3, CTSZ, FBN2, S100A11, MSRB3, AGPAT2, ZFP36L1, EPB41L2, DDR2, PLXDC2, TCF7L2, NABP1, FBXO17, ITGA5, EPHB4, TRAM2, MEF2C, MYC, YAP1, EMP3, SNAI2, PLIN3, MEGF10, IFIT1, RAB31, NRN1, PLOD1, SGMS2, LFNG, SDC2, HYCC1, SYTL2, SPARC, MET, TNFRSF12A, COL3A1, TEAD2, CDC42EP1, SEPTIN10, PYGL, EVC, GJA1, WIPI1, KAZALD1, ISLR, EMP1, MDFI, TRIM38, COL1A2, PIEZO1, SATB2, PON2, GALNT10, TGFBR2, NEK6, SIX4, MXRA5, CEMIP2, TEAD3, PDGFA, NFIX, UST, CFH, SFT2D2, ENPP1, SGCD, HS3ST3A1, COL14A1, RRBP1, CNKSR3, LTBP1, KDELR3, KREMEN1, H2BC15, FZD1, IL13RA1, ARHGEF6, BAG2, PTPN14, PTGIS, CYBRD1, CDH15, TPM2, PRRX1, TCEA3, TNFRSF1A, DCN, FOXO1, COG8, HEG1, THBS1, ASAP3, NOTCH2, CAVIN1, NBPF10, IFITM3, COL6A2, S100A10, COL1A1, RGCC, SIX1, NID1, ITGA4, STK26, MYO10, PITX2, VIM, COL18A1, COL6A3, VRK2, AHNAK, MMP14, SOX9, PLEC, HMCN1, PDGFC, MT2A, PLEKHF2, NOTCH3, COL2A1, NIBAN1, FAM114A1, LIMS1, LGALS1, TBX18, ZCCHC24, OLFML2B, IST1, CSPG4, PRKG1, SYDE1, HES1, FN1, LOXL2, RFLNA, DNAJC3, SDC4, ALG14, CCN1, COL12A1, TAP2, COL5A1, GLI3, CNN2, EPHA3, KANK2, EVA1B, CCN4, TNS3, GXYLT2, GPC4, AQP1, RUNX2, HSPG2, MSN
